Paper: PMC2633440
Source: Rummagene, which extracts columns of genes from supplementary tables. Genes are given as human symbols even where the study used another organism, and not in the table's order.

Column: v1.xml-Table_1-Gene
Genes (30): APC B4GALT1 BRCA1 CCND2 CDH1 CDH13 CDK10 DAPK1 DIRAS3 FHIT GPC3 GSTP1 KIF1A KLK10 MGMT NISCH OGDHL PAK3 PRDM2 PYCARD RASSF1 RASSF5 RUNX3 SERPINB5 SFRP1 SOCS1 SYK TIMP3 TWIST1 WIF1
